Gene lists read by software from the paper's tables and supplementary files (Rummagene). Names were converted to human gene symbols, whatever the organism studied; row order is not kept.

Genes (49): MT-CO3 ATP6V0B PTP4A2 ARHGDIA PHPT1 ABCA1 IRF2 HINT1 PLEKHO1 MBNL1 RIOK3 FIS1 ARRB2 APOBR CDC42 PRR13 RGS18 MAPKAPK2 MTCH2 EVI2B UBE2K GRN RTN4 BACH1 PFDN2 MAFG MAP2K2 EZR PTPRC CAPZA2 GIMAP4 AHNAK KLF6 LRCH4 LMO2 RNF130 KIF5B TXNIP MT-CO1 PAPOLA STT3B MAP4K4 VCAN TUT7 GABARAPL1 MT-CYB HIF1A EIF4G2 CDC42EP3
Column: media-2.xlsx-CD14-Unnamed_2
Caption: gene expression profile as identified by the FindAllMarkers function in Seurat (Figure 2C and **Supp. Table 2**)

Genes (222): LIMD2 DDX17 ATP5F1A SERPINB10 BANF1 METTL21A RPS27A ELOB CHIT1 NUDT4 SURF4 ROMO1 SELENOH MDH2 ENY2 MYL6 SPI1 POLE4 RPL4 RPS18 PYCARD SRI RPL3 TXN RPLP0 COX6B1 MTDH PSMA1 LAMTOR1 GAPDH RPS7 DHRS4 APRT COX8A TMEM205 RPS10 RPL23A YJEFN3 COX5A NDUFB9 SQSTM1 PLBD1 SNU13 DES CNPY3 SELL ANP32A UQCRB RPSA LDHA CCND3 UBA52 PSMB6 PSMB3 SLC11A1 RPL10A RPL7A TBC1D24 TUBB SIRPB2 RPS5 PRDX6 YWHAB ATP5ME S100A6 CFL1 ETHE1 FNTB TGIF2 S100A2 STXBP2 LTB4R QPCT RPS27L CDA RPL28 G6PD ARG2 ACTB KRTCAP2 TYMP TAF10 S100A9 NDUFS3 CAMP SF3B6 ATP5MC3 PSMD7 RPL32 PFN1 KCNAB2 RABAC1 CYBA DSTN DHRS7 CSTA TMA7 MRPL52 ANXA7 RPL12 MGST3 RAB44 DENND2A BCL7C CAVIN3 MGST1 GMFG ATXN1 RPS24 PTRHD1 VCL PSTPIP1 SLC16A3 SUB1 SDHB MRPL23 S100A4 DDIT4 GUK1 SNRPD2 SUMO2 DUSP23 PRAM1 NDUFS7 NDUFC2 FLOT2 LGALS1 NDUFB10 ACTN4 ANAPC5 DYNLL1 SMDT1 NCF1 PLTP TMEM219 RPL31 TMEM38A FAU AZU1 WDR1 CYRIB MTCH2 GNB2 EIF3F LAPTM5 ICAM3 ATP5F1D SNRPB COX7A1 RPL13A CARHSP1 PSMB4 EIF3E ZNHIT1 METTL9 ATP6V0B EEF1A1 RPL11 FERMT3 EPRS1 ANXA3 FCER1G TSPO RPL27 TMEM14B NDUFS2 CAPG SNRPE ALDH2 SCAND1 MNDA ANXA2 ATP5MK CORO1A RHOG CYTIP MCEMP1 ABRACL RPL29 SHKBP1 S100A12 PYGL PLP2 AGTRAP GCA ANXA6 RPL24 CHMP2A IWS1 ARF5 COXFA4 TFDP1 LAMTOR2 NFE2 RPL8 EIF3H HK3 BSG JOSD2 ITGB7 NDUFV3 PSMA7 SERPINB1 GYG1 S100P UQCRH RPN2 ATP5PF ATP5MC2 ARPC3 RPL35 GLRX PET100 FOSL2 NEDD8 IFI27L2 PLD3 HNRNPH2 CIMAP1B BST2 LSM7 WDR83OS
Column: media-2.xlsx-CD14-Unnamed_6
Caption: gene expression profile as identified by the FindAllMarkers function in Seurat (Figure 2C and **Supp. Table 2**)

Genes (78): UBE2L6 NLRP3 MT-ND2 GSDMD IL1B NFE2L2 TANK CD81 BACH1 CXCL3 GNAS PATL1 EDF1 TP53BP2 TLR4 NFKB1 BCL2A1 SERPINA1 SAMSN1 RPL15 UBXN1 FAM110A IRAK2 ATP1A1 NFKBID LAMTOR4 GUK1 C5AR1 SH3BP5 RILPL2 GMFG NDUFAF3 TXNRD1 ATP5MC2 SSR2 SORL1 PHLDA1 PSMA6 ELOC MAPK1IP1L B4GALT5 CCL3 PRRG4 TMEM120A CLEC2B COX5A ZNF267 LIMS1 RIPK2 PLAUR KYNU NINJ1 DENND5A STK40 EIF3F TWF2 RPS13 PFDN5 ATP2B1 PRDX5 NRROS TMEM258 SLC25A6 TLR2 EEF1B2 ETV3 MAP2K3 CXCL2 FERMT3 RPLP1 ANAPC13 RPS4X TNFAIP3 BTF3 SLC43A3 STX11 ZBTB43 PNRC1
Column: media-2.xlsx-CD14-Unnamed_10
Caption: gene expression profile as identified by the FindAllMarkers function in Seurat (Figure 2C and **Supp. Table 2**)

Genes (1463): PPP4C PIGS POLR2J NDUFB2 TNFRSF1B SUCLG2 SUMO2 C1QBP IFI35 TRIM44 MIMS2 MT-ND3 CZIB SLC25A5 HNRNPAB STOML2 PRPF40A ACTG1 DDX21 RELT ATP5F1C ERP44 TUFM C1orf162 RPL8 CSF1R CEP85L USF2 STX10 UBE2R2 CXCL16 FCGR2A MARK2 NDRG2 SNRNP200 NR3C1 PRKACB PID1 SEMA4A RER1 NOSIP ELL2 HNRNPH1 ENY2 VPS13C TPP2 RNASEH2C BID MCTS1 TTC3 HYPK EIF4A1 OS9 ARPP19 GGNBP2 OXR1 PTGES3 EMC3 KIAA0930 IFNGR1 RGS19 CCDC107 PIGY TNFRSF21 PRPF6 LAPTM4A PLXNC1 SAMHD1 COMMD4 PAPOLA PSTPIP2 TSPAN33 ACTR3 ELOC TRPC4AP MATR3 DCXR CD300C CHRAC1 NUDT4 LCP1 HNRNPL SYNCRIP GLB1 BTG2 COPZ1 PET100 SLC3A2 ACAP2 EMD VAV3 HAX1 GTF2I NAA38 SPCS2 UBA1 S100A2 DYNLRB1 MBNL1 FCGR1A MT1M GADD45GIP1 MRPS34 CD164 RBIS TMED2 RAP1A DDX17 BRD2 CLEC7A SUGT1 DOCK11 MVP NARS1 TRAF7 CAMKK2 BECN1 EIPR1 PLEKHO1 DHX36 PANK2 MIER1 SPI1 TRAPPC1 NDUFB8 CSF2RB IK MFNG SUSD6 RTN4 LAIR1 DENR PURA ACSL5 PSMC3 AKR1A1 ENTPD1 UFD1 GSTO1 RASSF5 MLEC SSBP1 MRPL10 FGR COMMD9 MORF4L1 ATP1A1 SLC25A39 PEDS1 SH2B2 RAB10 RABL6 TPD52L2 RPN1 ARL6IP4 NRROS CALHM6 SRRM1 SNRPD2 IRF1 R3HDM2 TLR1 MEF2C EEA1 GDI1 TCIRG1 ABI3 JAML AKR1B1 OTUD5 MYLIP RPS11 SF3B2 SETX EIF4G1 PSME3 KYNU PDLIM2 STAC3 HPS5 SLC25A37 NR4A2 TUBA1B RPS17 NFKBID HSD17B10 IGFLR1 SLC31A2 FCER1G MGST2 TPT1 CHD1 CASP7 KLF10 HNRNPH3 LSM14A KDELR1 FUOM ATOX1 PLEKHA2 SVBP UBE2I GALNT1 IDH3B CSDE1 FGD2 TCEA1 SMC6 ILF3 SPCS1 CTDNEP1 RPS12 UVRAG PPP2R1A CHCHD3 AHSA1 SLTM NDUFA8 COX7A1 TRAM1 CAPRIN1 CDC5L LST1 MOSPD3 THRAP3 EMC7 FXR1 ANTKMT NDUFV3 SSB PFDN1 UXT ILK CD83 BCL2L2-PABPN1 THOC2 PPP1CC TNFAIP8 MPV17 IRF8 SF3B1 FMC1-LUC7L2 PPP3CA REXO2 SRP9 MITD1 POLR2E MAP7D3 FAM204A USP15 TMEM14B PPIL3 RPS6KB2 MT1E RNASET2 ATP5PO LITAF HMGN4 TAOK3 PSMD1 HADHA COMMD6 FAM32A SH2B3 PSME2 PSMA5 PBRM1 FOXN3 NAA10 HEXA ANP32B MPEG1 PRDM1 CDC26 DNPEP MRPL11 TNFAIP3 SEC11C STK25 SPAG9 MRPL13 CYP27A1 GTF2A2 TRABD CMTM6 HES1 CYFIP1 SMIM14 CAT SF3B6 DDX19B CDC42SE1 VAMP3 FBL SKIC3 MARK3 PSMD8 KGD4 PARVB FRG1 FAM110A LPL SNX17 RPL29 PTGER4 STAT3 COPE UQCC2 SRP14 ERAP1 TYROBP OSBPL11 ATP5PD ATP5MC1 SCP2 DNMT1 SHTN1 HIKESHI ARHGEF2 MRPL51 UPF2 PRDX5 SPOP SELENOS RIPK2 SLC15A3 CCT5 MITF PSMD4 CDC123 RRAS ATP6V1B2 RPS16 ACO2 VDAC2 FOXN2 CCDC88A PTPMT1 PARP4 RANBP1 SNRPB2 ZNF217 ROGDI CAPN1 MAP1LC3B PDHA1 PSMC4 MS4A7 SS18L2 NANS HNRNPK RNF187 NDUFA1 GSTK1 TM9SF2 CCT4 TAF3 PTBP1 CD300A LILRA2 SLC35H1 MYCBP2 GLIPR1 ZC3H13 TAF10 ECSIT ADCY7 FKBP8 VPS26A SYNJ2BP ARID5B GRK2 EDF1 NRBP1 WASHC3 BAX NDUFC2 GAB2 ITGAM LIPA ZDHHC20 ZFR XPO1 STX11 C19orf38 KLF3 GPBP1L1 ZDHHC12 GUK1 RAD21 COPS6 CALR GPR65 NPC2 MTG1 SNN WAS APOBEC3G RBM39 PSMC5 IPO5 NEMF EIF4E2 SP110 ABCF1 TBC1D22A VPS29 MARCKS RHOA BSG UFC1 WDR45B TAX1BP3 ETHE1 BST2 SLC35B1 TRIM5 HPCAL1 HNRNPF RNASEH2B AGGF1 TMEM256 PDCD4 CHMP5 XRCC6 CACYBP DPM3 PSMB1 CD63 HVCN1 SAMSN1 N4BP2L2 ACTR2 GLTP AFF4 CFLAR ZRANB2 MAT2B PRMT2 PBXIP1 NAAA TLN1 APOBEC3A PSMB4 TMEM179B RTRAF H2AZ2 CDK4 SERTAD3 ANKRD9 HPS1 DNAJC25 BCLAF1 MPHOSPH8 FBXO7 PFDN4 BRD4 MDH1 TOMM22 DHDDS CPNE1 B2M PHTF2 ADI1 ECHDC1 TMEM258 CYC1 MACF1 CBX3 TIMM8A IMPDH2 RPL10 ADGRE5 SEC62 H2AJ ADA2 XRN2 SDE2 PPDPF JPT1 ARFRP1 TMEM59 NIPBL SNURF COPB2 NAPA ST13 RSF1 STAG2 IL15 DHRS9 PSMD13 SLAMF9 CCNDBP1 NRDC DDX18 SPTLC2 UBTF VAMP5 IFI44 GSPT1 UBXN1 GNG11 LRRC8C MED10 TNFRSF1A COX5A NCF2 ZFP36L1 RNPEPL1 EIF5B LDHB ETFB SND1 CD44 PRMT9 RPN2 AIP APOL2 PARP14 LZIC ZBED1 CCT3 LMAN2 TMEM134 PDIA4 H2AZ1 MEF2A TEX264 EIF3L HCK HCLS1 GDI2 AP1B1 MRPS9 CLEC2B ZC3H15 PDRG1 CNBP NUBP2 ORAI1 ARF6 RSL1D1 MESD VPS4B CENPX TIMM13 THYN1 RAP1B MT-ND4 APEX1 BICD2 TCP1 MACROH2A1 TAF9 KPNB1 YIF1A NDUFA12 ITPA DDX24 RTF2 CTBP1 TGFB1 LAMTOR1 TMBIM4 CLTA HADHB DYNC1I2 LGALS3BP SCARB2 YWHAQ NDC1 CAPZA2 TXNRD1 APLP2 CASP4 TMEM60 TMEM147 ARID4B RUNX3 USP9X ABHD17A TMED9 AIM2 DNASE1L1 SMAP2 CSNK2B EIF4H FKBP4 ELF4 ANKRD10 CIB1 DERL1 MRPL57 POLR1D MYD88 FKBP5 TMEM208 PTPN6 RREB1 HTATSF1 NDUFAF3 MYL12A PLIN2 SIKE1 MT-ATP8 BAZ1B DEGS1 TMOD3 PMVK LASP1 PFDN2 HSPE1 FLOT1 ATP6V0A1 COXFA4 TSPAN3 URI1 BORCS7 GIMAP6 NIFK ABI1 IFI27 FYRD1 TMED10 NDUFS2 PIN1 CALM3 MIF MEAF6 TMPO RBPJ P2RY13 CYBB AP2S1 NDUFA2 GLA TRIM38 GRB2 DYNC1LI1 MNMIP1 GOLM2 RNASE6 ZEB2 CD47 WNK1 ARPC2 GPS2 SEC24B RPS14 PRRC2C HSF1 HYI UBE2D2 CBX6 DUSP23 PSMB8 GNA13 CST3 ATP5F1A CTSB KTN1 POMP ARPC5 CTNNBL1 RSL24D1 GMPR2 SNX3 AP1S2 MIDEAS HEXB UBE2A YJEFN3 HK2 ACIN1 NFE2L2 GPR183 OGFRL1 PSMB9 SCN1B SOD2 GNAS TRIM22 CAPN2 EIF4A2 RAB5C CNIH4 FLII NDUFA9 MANF FAM50A DDIT4 ILF2 VAMP8 COPS5 RPS27L CFDP1 HNRNPR PDIA6 BATF3 EFR3A TM9SF4 PSME1 PABPC1 URGCP PAFAH1B1 SMARCE1 GPAA1 TPR BNIP2 UQCRH ELAVL1 SNRNP25 NDFIP1 ALCAM AKT1 NUDT3 ZSWIM6 PLXNB2 PDE4B UBE2J1 KRAS STK24 NDUFS3 CORO1A ANAPC11 ARHGAP4 SNRPE CD74 GFER PNISR IDH1 AMD1 RPLP2 CD37 RTN3 CS PRCP USP8 RASSF1 CCDC6 RNF13 MAGOH FGL2 RAD23A IDH3G SAP18 VPS36 MT-ND4L HDLBP UCHL3 HERPUD1 VPS28 DPY30 SYPL1 SNRPD3 MIA3 LMBRD1 IDO1 SF3A3 COX6C TMBIM6 LARP7 C3AR1 MAN2A1 SMC1A ITM2B SNRNP70 MAX SH3GLB1 CERT1 CHMP2A PIP4K2A ERBIN AUP1 COPRS NCSTN VMO1 RWDD1 AAMP CDK2AP1 PIH1D1 XRN1 BUD23 NUDC SMCHD1 PDZD11 AKNA RANBP2 TGFBI TFEC RNF103 GTF3A JUNB SGK3 GM2A CCDC82 LRPAP1 RAB11A CLTC EIF3F ZC3H18 RO60 COX14 MSN CIRBP PTTG1IP TMED3 BIN1 IER3 SLC8A1 YWHAE ITGB2 DOK2 PPP6R1 RAB8A ZNF106 ANXA4 ERLEC1 UGP2 BACH1 FCGRT CALM1 TBC1D24 RPS4Y2 RALA HOOK3 CLPTM1L ELMO1 DDRGK1 JDP2 SCAMP2 SMARCC1 COPB1 CAST CCNQ FNBP1 SMAP1 IFI27L2 NCF4 CYSLTR1 GKAP1 PFDN6 ERGIC3 DPH3 HSPA4 SELENOH GLRX SYF2 TMEM9B MDH2 HNRNPA2B1 MT-CO2 ITSN2 SPCS3 SNAP23 PUF60 ITGA4 ARL8B ESCO1 RACK1 CCDC47 SIAH2 SNF8 LAMTOR2 ZNF267 PPP1R15A ATP5ME FUBP1 GOLPH3 AP2A2 CSK CX3CR1 RBM25 CCL4L1 EPN1 EMP3 CWC15 SREBF2 NONO NUFIP1 JAK2 SDHB CAB39 CASP12 SUPT16H HM13 GLS ITGB1 CD300H ARL2 BUD31 SLU7 RPS9 DECR1 CUTA ST8SIA4 NSD3 RPS6KA1 CLTB NDUFV1 RASSF4 FBXW11 MEA1 SRGN GOLGA2 SUPT5H UQCRC1 IRF9 NSRP1 HDGF SERTAD1 GTF2F2 DRAP1 TMCO1 BABAM1 HSPA8 COMT CEP170 CFAP410 ITGAL LAPTM5 CMTM3 BRD9 SUZ12 CCM2 DYNLL1 PPP1R12A MRPS33 ZNHIT1 PLEK YWHAZ EIF3A ARID1A UHMK1 TIMP1 QDPR SURF1 RAN COTL1 PRKCSH RPL27 PRKAG2 ERGIC2 MRFAP1 CEBPZ STX4 ARRB1 GUCY1B1 UNC93B1 PHIP CEPT1 GSDMD SEC61B MTCH1 NAP1L4 EIF3K NFKBIA CARD9 ISCA1 INSIG1 EAPP ZNF207 UBE2D1 RTCB FNTB DHX9 TRPV2 SWAP70 MT-ND6 PRKDC OGDH PARVG IST1 MBD3 CD81 ACAA1 STAU1 KMT2E GNA15 CAPZA1 TBC1D5 RNH1 SLC43A3 PLEKHF2 CHTF8 CSNK2A1 DNAJC8 TXNDC17 SERPINA1 LMNA SNX10 MRPS14 TRIP12 SRSF3 UBC MAP4 APBB1IP PDCD10 IKBKG PNRC2 SEC11A RBM42 BRD7 SRI KRTCAP2 ATP5IF1 RENBP REL UBA2 CTNNA1 AOAH PECAM1 CTBP2 PAK2 REX1BD PDLIM5 RASGEF1B CCNI SZRD1 PILRA SON VMA21 PPM1G WDR1 ATG5 TRMT112 ERO1A SUCO FBXW5 DAZAP1 AKAP8L TXNL4A BTF3L4 ADSS2 BLOC1S2 PRDX3 NDUFB4 ERCC1 DDX39A SRP54 DNAJC1 TAMALIN FTH1 TXNIP TBK1 LTBR PREX1 CD86 CDC37 NUCLEOLIN SAMD4A LSM4 DCTN3 IRF2 TM9SF3 PSMA4 PCM1 EXOC3 JTB TMEM109 DNM2 PPP1R18 RHOG PSMB2 NR4A3 MGAT1 SIVA1 RTF1 SORBS3 SNRPB RASGRP2 MLX EIF3M PRPF8 TSC22D3 ATP5MK DGUOK EPS8 ADD1 ZNF581 ANP32A TOB1 EIF3G CDC42SE2 NOP53 YPEL3 NCKAP1L PTP4A2 PPHLN1 PSMB6 JAK1 HNRNPM NDUFB6 ALDH2 CEP350 SSU72 TRIM28 PTPRA PRNP BPTF EIF3E IRF3 AIF1 EIF2S2 EPSTI1 TNFRSF14 EMC6 FUS DHX58 PFN1 PRP4K PRMT2IP SRPRA PATL1 MAPK3 RBM22 EXOC1 SNX6 TTC1 DUSP22 PEBP1 ADAR C5AR1 MYL12B NDUFAB1 CNDP2 WARS1 EIF3D MPP1 SERINC3 COX7B CLPTM1 SOD1 UBE2L3 PLGRKT SNX1 GLO1 CCDC50 SMARCA5 CCT7 LLPH ATRAID C1GALT1 PHF3 DENND4A HEBP2 SHFL PHF11 SMC3 RGS18 MCL1 RDX NR1H2 NDUFS8 TOP2B FOXO1 TNIP2 NCOR1 ERH GOLGB1 UQCRB DDIT3 HNRNPA1 MS4A6A DARS1 CTSH PRR13 DPYSL2 ANAPC13 SERBP1 ANP32E WIPF1 ETFA HDAC5 UBE2S SUPT4H1 LSM3 NXT2 NUDT22 PPP2R5E CD53 DNAJC19 NFKBIE P4HB GOLIM4 CFD ETV6 EIF4EBP1 BCKDK PKN1 NSA2 NXT1 ANXA7 ISCU SNX2 ATP1B3 ADRM1 SAT2 SDF4 MAPK1IP1L ZNF703 IGSF6 NINJ1 TMEM50A AK2 SLC25A3 NUCB1 SMIM19 CCT2 PSMB5 SEC14L1 LTAP1 ZNF292 MT-ND1 CD58 TENT5A ECHS1 GLIPR2 CTSA PABPC4 RDH5 LSM8 ECI1 IL10RA MCRIP1 PMAIP1 SLC25A4 LSM2 ZNF22 CXCR4 NDUFS6 NIT2 BCCIP ITGB1BP1 TM9SF1 RNASE4 CCNG1 VPS26C NCBP2 ADAM15 HAGH GPX4 CPNE3 TLE4 RNF115 PDHB COPS8 VPS4A IFI30 CALCOCO2 TGOLN2 MRPL41 PLAAT4 YIPF3 RABAC1 MAPKAPK3 COMMD1 RPS19BP1 SMNDC1 MICOS13 BUB3 EPB41L3 PARP3 FKBP11 GNS FAM162A PSMD3 PIK3AP1 SMARCC2 STAT2 NUDT16 AIMP1 CKLF PSMA7 CIAO2B SCAF11 TAX1BP1 IDH2 TUBB MRPL24 TTC39C GTF2H5 WAC NMI RPL19 RGS1 SSR2 LSM10 CHD9 KLF11 NIN PHLDA1 SKAP2 NDUFS7 CD48 LTA4H CNOT2 PSMA3 DDX46 DAPK1 LSM7 GHITM IRAG2 NUCKS1 LACTB PTGER2 UBXN4 FAH GLRX3 POU2F2 LEPROTL1 RPP21 ST3GAL1 TMEM248 HMGN3 MYOF ARHGAP30 ASAH1 MBD2 ZCRB1 PSMD7 GNG5 FIBP SRP72 AHCYL1 ATRX HNRNPC PPP1R9B PLP2 ABR ZNF524 MTPN RBM8A DBI SUCLG1 MTSS1 GNB2 EIF3B LAMP1 DHRS1 GNB1 ATP5F1D NENF ATP13A3 CALM2 RBM17 FCHO2 CD151 DBNL UNC119 HMGA1 AZIN1 HCST L3MBTL3 CNPPD1 BHLHE40 CGGBP1 SMARCA2 UBE2L6 ME2 GPBP1 CPVL SFT2D1 SLC35F6 STUB1 ATP5MC3 SH3BP1 CORO1B KDSR MT-ATP6 TSPAN14 LRRC59 MDM2 TNFSF8 TNFSF13 SPAG7 SH3BP2 MVB12A PDIA3 IRF5 NOL7 FKBP2 MYDGF MAPKAP1 CITED2 PKIB CTSS NDUFA10 PFKL EVA1B LPIN2 VPS35 DEK H1-4 HSP90B1 LSP1 APRT PSMD2 CCT8 SNRPD1 WASF2 MPG MLF2 YWHAH PSMA2 HNRNPA3 MAP3K8 H2AC20 RAB2A WTAP NIPSNAP2 RRBP1 HK1 CIRSR GNPTAB HP1BP3 DOCK2 RAB24 VDAC1 TBC1D9 RNF130 PSMA6 LYN AKIP1 LGALS3 SNRPA1 BIN2 IL16 ARHGAP15 HLA-DQA1 PTPRJ NUDCD2 EGLN2 LMO2 SP100 MAF1 HINT2 OLR1 LFNG UQCC3 NOP58 TRIR SYNGR2 EML4 CYTH1 VIM GIMAP7 HMGB1 CNIH1 RAD23B COLGALT1 SLC7A7 EP300 NAGK DYRK2 ASCC3 FAM89B ZNF706 YWHAG RCC2 BOLA2B APOL6
Column: media-2.xlsx-CD14-Unnamed_14
Caption: gene expression profile as identified by the FindAllMarkers function in Seurat (Figure 2C and **Supp. Table 2**)

Genes (35): LIMK2 MOSPD2 GNS NCF1 METTL21A ACSL1 RGS18 FBXL5 CDA STAT1 SYNE1 TMEM38A CCND3 DMXL2 CKAP4 ATRX VCL SLC16A3 LONRF3 GCA S100A12 FBXW7 SQSTM1 APOBR QPCT ZFP36L2 AHCYL1 VCAN SERTAD2 PAK2 SERP1 RIOK3 SERBP1 IVNS1ABP DIAPH1
Column: media-2.xlsx-CD14-Unnamed_18
Caption: gene expression profile as identified by the FindAllMarkers function in Seurat (Figure 2C and **Supp. Table 2**)

Genes (123): BLVRA CTDNEP1 RASGRP2 PRMT2IP RAB10 SCAMP2 HPCAL1 NOP53 PGD ATP5F1D VPS29 TMEM43 IL16 MT-ND5 MAFF TAGLN2 LIMD2 RNH1 CAST EIF1B PLEC BIN1 EIF3H PSMB5 AP3S1 NAA10 PPP6R1 CSNK2B GLA ITGB7 LDHA EPS8 ZYX TRIR FRG1 PSMA5 S100A10 CFDP1 WAS ATP5MJ MED25 PILRA SDF2 AIP NUDC FOXO1 NUFIP1 COX14 GNAS SEC24B PDLIM5 GADD45GIP1 TAMALIN HINT1 ANXA4 ZNF703 NANS MTCH1 SSU72 SPATA6 SLC8A1 B2M ATF3 CD37 SAMHD1 STK40 CAPN2 RABAC1 PSAP FNBP1 ARHGAP26 MT-ND4L CDK2AP1 ARPC3 MPEG1 FTL YBX3 GLRX LRRC25 GLIPR2 ESYT2 ELOC GLTP IL10RA PSMB4 MAF1 SLC7A7 SYNGR2 TNFRSF1B PLXNB2 RASL10A IQGAP1 MYO1G RPL7A MAFG ANKRD9 UFC1 ARHGAP18 PDLIM2 KRAS TNIP2 MPST YPEL3 SNX2 TMEM14B ESYT1 FUOM WDR45B PKN1 FLII CXCL16 BHLHE40 CMTM6 NSA2 PID1 KRT10 MRPL41 ATP1B3 PIN1 CTNNA1 P4HB BZW1 PLEKHO1
Column: media-2.xlsx-CD14-Unnamed_22
Caption: gene expression profile as identified by the FindAllMarkers function in Seurat (Figure 2C and **Supp. Table 2**)

Genes (82): DDIT3 HNRNPF PRRG4 BDP1 NABP1 MEF2A HSPA5 GLS NCF2 TUT7 OAZ1 MCL1 BAG3 TAGAP ADD3 HSP90B1 UHMK1 GADD45G RASA3 STAT6 RSRP1 CHMP5 ASL DNAJA1 KIF5B NUDT4 RHOU MAPK8IP3 OSBPL11 NR4A1 PRMT9 DPYD CRLF3 MAT2A RPL31 ERO1B EGR1 NFE2L2 DARS1 LYST ALAS1 TLR2 IER2 GPCPD1 RSRC2 CARS1 FOSB MTCH2 HSPH1 EAF2 SIRPB2 MT-ND5 RPS2 IRAG2 OXR1 TOB1 MNDA HSBP1 PTPN6 GTF2I CIRBP BAIAP2 TSPYL2 ACIN1 NDUFA8 TCIRG1 HK2 TRIB3 FN1 HNRNPH1 NUDC PPP1R10 AIM2 RAB10 B3GNT2 ANXA6 HSPD1 TMEM205 HSP90AB1 TUBA4A DNAJB1 UBB
Column: media-2.xlsx-CD14-Unnamed_26
Caption: gene expression profile as identified by the FindAllMarkers function in Seurat (Figure 2C and **Supp. Table 2**)

Genes (240): CCPG1 TCF25 LAMP1 TRIB3 SKP1 THBS1 SEC24B KLF4 CAPZA1 ARHGAP4 GLTP TWF2 BIRC6 ARL8B YPEL5 RANBP2 GAB2 G6PD PCF11 UBE2R2 FOS ELF1 REL ARHGAP26 PNPLA8 ARRB2 DPH3 TLE4 CDV3 ABRACL RPS29 ZFC3H1 EEF2 ACTR2 UPP1 PLA2G7 FLNA RPL6 ADA2 AKIRIN2 PPT1 TIPARP SERTAD2 MZT2B ZNF207 DYNLT1 ISCA1 SESN2 CSNK1A1 EIF3H PAIP2 RPL23 ADIPOR1 RPS23 TM9SF3 RRBP1 LRRK2 NOP53 TLR4 MED13L SNRK UHMK1 SUCO EIF3M IGF2R STK17A SYK TRA2A EIF4H RAB27A SPAG9 USP16 CDC42SE2 CTNNA1 MSN TET2 HEXB GRN RNF7 WDR45B C5AR1 G0S2 APAF1 APLP2 DEDD2 ATXN1 STK24 MATR3 CYRIB MACF1 ZNF217 CARS1 B3GNT2 UBE2D2 PRMT2IP MEF2A SH3KBP1 SREK1 BZW2 SND1 SORL1 NEDD9 CANX HNRNPA3 EIF3K MRPL41 EIF3E EIF4B NDRG1 PYGL DIAPH2 JMJD1C ZFYVE16 TRIR RPL9 SUSD6 TALDO1 PSMD12 TNFSF13B NFIL3 CREBBP CCT3 GOLGA4 PHIP CMIP NAMPT NONO CSTA MAPK14 CDKN1B ZSWIM6 PNISR PPP1R12A ATP6AP2 TLR2 CLPTM1L EIF5 CAP1 SRGN ZNF703 PURB ALKBH7 PADI2 RPS26 OSBPL11 CSF2RA PLCB2 PLEC TAB2 TPM3 UBE2D3 CYSLTR1 MYO1G RPS28 VCL MTDH BTG1 POLR2A GNB1 LONRF3 MAPK1IP1L ZFP36 CDKN1A ANXA11 LCP1 CLIP1 SLC2A3 ZBTB43 EIF4A2 EMILIN2 CAPZB TKT BAZ2B PRRG4 PGD ZDHHC20 ANXA7 GNL1 RTN4 PSMD2 KRT10 KTN1 XRN2 FOSL2 CAT YWHAB HNRNPU IQGAP1 RPS21 ERCC1 YTHDF3 AKR1B1 RPL18 IVNS1ABP SKIL GPSM3 RPS15 SEC31A JARID2 PTGS2 CEP350 MPST CLK1 KIF5B DHRS4 FCAR EEF1G CD44 ANXA1 LIMD2 HNRNPM SELL TNFSF13 RPS6 SERINC1 UBL3 SGK1 DIAPH1 PPP3CA YPEL3 RHOU SOS2 CHD1 FNDC3B IFT57 VEGFA MAPK8IP3 RBM23 FXR1 CUL3 TLE3 EREG SLC11A1 BRD4 USP3 TP53BP2 ELK3 GPCPD1 DHRS7 MYH9
Column: media-2.xlsx-CD14-Unnamed_30
Caption: gene expression profile as identified by the FindAllMarkers function in Seurat (Figure 2C and **Supp. Table 2**)

Genes (55): IFI27L2 EPSTI1 IRF7 IFI44 NT5C3A HYPK NMI DNAJC25 STAT2 LGALS3BP VAMP5 LY96 PHF11 UBE2L6 JAK2 RPS7 ADAR AIM2 PIGY OAS2 PPA1 SAMHD1 LAP3 RBIS IFI6 TRIM22 IFI35 ISG15 MX2 NAPA PLAC8 UNC93B1 SP100 ADA2 IFIT2 HBEGF SCO2 ISG20 IFI27 NFKBIE DNPEP SCN2A IRF9 PSTPIP1 TYMP PARP14 OAS3 MX1 GIMAP4 APOL6 RWDD1 DDX60L IFI16 CIMAP1B SAMD4A
Column: media-2.xlsx-CD14-Unnamed_34
Caption: gene expression profile as identified by the FindAllMarkers function in Seurat (Figure 2C and **Supp. Table 2**)

Genes (164): NRIP1 SLC18B1 SPRED1 RGS1 FOLR2 SLC3A2 FUCA1 MAT2A ANXA5 PTGER2 CYP27A1 NUCB1 TCF4 SNX6 ENY2 SGPP1 MGAT1 TMEM176B FRMD4B CD53 EGFL7 DNASE2B CD46 SNX5 DYRK2 CPM ABCA6 ID2 NKTR TMBIM1 TIPE2 VAT1 SDC2 RRBP1 RPS20 CREM HMOX1 LPIN2 LAMP1 F13A1 AP1B1 CSF1R TSPAN4 SLC38A6 CCL8 RPN1 DDX5 CHD9 SORBS3 CCL24 NDFIP1 UBALD2 COLEC12 EGR1 CSTB CTSD MSR1 STAB1 RGS10 SAT1 CCL13 MRC1 NFKBIZ SELENOP GIMAP6 GATM DOK1 BLVRB SLC39A10 PPP1R15B ALKBH7 TRA2A PDIA4 SNX9 SDC3 RARRES1 SLC7A8 YWHAH FAM111A DUSP6 TXNIP SESTD1 RER1 CMKLR1 CD163L1 SLC40A1 GRINA COLGALT1 PTAFR CYB5A LGMN TNFRSF1A CCL2 MPP1 TTC3 IQGAP2 ACP5 KATNBL1 C3AR1 NRP2 CMTM6 CD14 OSBPL9 MCOLN1 UCP2 ITM2C SLK ABCA1 HBEGF GPR34 SESN1 ATP1A1 CCDC152 TMEM107 ITSN1 GDPD1 SESN3 GM2A SDCBP CDC42SE2 GNA13 TMEM86A IGF1 CTSC GIMAP7 CXCL16 LENG1 PMP22 SLCO2B1 RAB5C SAT2 PCDHAC2 RGL1 HMGN3 NDRG1 CINP TBC1D9 NRP1 SIGLEC1 CD163 FCHO2 SLC9A9 CREG1 PLA2G15 SLC35F6 TIMD4 CEPT1 MAN1A1 MS4A4A CKB MTSS1 MAF SNX1 FAM107B SCAMP1 VSIG4 DAB2 APOE GNPDA1 ERLEC1 ZSWIM6 MT-ND3 LAPTM4A LAIR1
Column: media-2.xlsx-CD14-Unnamed_38
Caption: gene expression profile as identified by the FindAllMarkers function in Seurat (Figure 2C and **Supp. Table 2**)

Genes (21): STX11 RSRP1 SNRPB2 FOSB CREBRF MID1IP1 MCL1 SAP18 SCAND1 SERTAD3 JMY SERTAD2 SNRNP70 TPM1 NFE2 CLEC7A GADD45B HERPUD1 GLA CXCR4 TGIF1
Column: media-2.xlsx-CD14-Unnamed_42
Caption: gene expression profile as identified by the FindAllMarkers function in Seurat (Figure 2C and **Supp. Table 2**)

Genes (268): TTC3 BET1 TSPAN32 RASGRP2 KIF2A TUBB1 GP1BB ITGA6 ATP1B1 GUCY1B1 HTR2A RAB37 ACTB BDNF ITGA2B HGD CMAS ZYX FGL2 AP1S2 CTSA MMRN1 RGS3 CD151 GNG11 ZFP36 APOD TGFB1 MLLT11 ADD3 FPR3 MED12L HPSE F2R FAM120A RAB27B NT5DC2 PRKAR2B PLEK ANKRD22 H2BC5 MYH9 LY6G6C TMEM45A TAGLN2 PHLDA1 PTPN11 CCND3 ASAP2 SYNM ENDOD1 CD46 SELP CAVIN2 RARRES1 S100A2 NENF CORO1A NCF4 MPG GNB5 FRMD4B GNAZ CMTM5 BLVRB CD52 NT5C3A GTF2B MGLL GRAP2 SAXO6 RDH12 F13A1 ARHGEF3 ARHGAP18 LIMS1 FERMT3 PARVB MAP1A EREG NEXN TUBA4A LBH TST PPBP TCEAL9 SMIM3 HCST GAL P2RX1 ANGPT1 CIB2 ECM1 KALRN SLC37A1 HIF1A NIN ADGRG1 UBA7 MYL9 LY6G6D FYB1 ADCY6 PDLIM1 PLEKHO1 MAPRE2 TTYH3 LMO2 NCF1 AQP3 RAP1B FKBP1B ITGA2 MYL12A ANXA5 RBM38 S100A4 PF4 SMKR1 DAAM1 IRAG1 PTGER2 BID LTBP1 ARSF RBPMS2 PTH1R NFE2 SLC6A4 PSEN2 MYL6 DUS2 CD2 UTRN POC1A EGFL7 DRC1 GLRX LRRFIP2 CDKN1A SLMAP STOM TOP1 GAD1 STAC3 ESAM TREM2 HPCAL1 CLU GNAS HEY1 CD40LG BEX3 DENND2A GP9 GALNT1 ACOT7 FADS2 CALD1 EED HSBP1L1 THBS1 TGIF1 DDAH2 EVA1B ABLIM3 CALR SERPINE1 CTR9 COTL1 SH3BGRL3 CTTN TMEM40 SERPINE2 CST3 ISG20 TGFB1I1 ILK CFAP45 FHL1 VCL VWA1 RGS18 CNST DERL3 GLIPR1 HBG2 IFI27 TLN1 PRMT3 FADS1 BIN2 WBP2 RGS10 TPM4 NRGN CCL23 IFIT1 RASA3 MYL4 FHOD1 VWF SCN2A GMPR SNAP23 LMNA INKA1 ITGB1 NBL1 PLA2G7 ACTN1 IGFLR1 MRPS28 LSP1 PECAM1 CXCL1 NCKAP1 SCAMP2 TUT7 PITPNM2 GSTM3 MTURN PF4V1 A4GALT MEF2C ROBO2 RASGEF1B TSPAN9 ACKR1 MYLK CD300A OGN RNF167 LGALSL GAS2L1 FLNA GFI1B TIMP3 XRCC2 EEA1 MGST3 MBOAT2 IQGAP2 CDKN2D QPCT FAM89A CLEC1B PAPSS2 MINDY1 GSN MTSS1 KLHDC2 HACD4 ANK1 PTGIR TESPA1 TSPAN33 CAPN2 GCLM APOBEC3A TUBA8 ARHGAP6 PRKACB HEMGN NDUFS3 MPP7 ICAM2 TREML1
Column: media-2.xlsx-Monocyte_Culture-Unnamed_2
Caption: gene expression profile as identified by the FindAllMarkers function in Seurat (Figure 2C and **Supp. Table 2**)

Genes (148): CENPU AIM2 PSTPIP2 MCM7 LCN2 CGAS MNMIP1 GALNT3 RFC4 LDLR SLC44A4 ABCA2 CCNL1 PGD FTL MT-ND1 CORO1A TEKT2 VAT1 MYO1F SVIP LENG8 CTSG GLIPR2 LPCAT2 RPLP1 PLEKHA5 MT-ND3 CD69 DUSP6 TRIM25 USP1 PIK3CG LBR CHSY1 TRIB3 DHRS7 TYMS ANKRD22 BEX4 RNASE6 RPN1 HIF1A RPS20 PPP1R15A NSD2 CEBPE CISH CD44 GSTO1 SLC16A4 UPP1 TIMP1 FAM107B MID1IP1 RPL22L1 AGTRAP VASP CENPW DNAJB1 LIMK2 CSF1 PTGER2 CAT RPS12 IMPDH2 GPCPD1 RPL28 NFKBIZ LTA4H ITGB3BP CKAP4 DMXL2 ELANE VAMP8 LRRC75A ANKRD28 VEGFA BEX3 RPS4X TBC1D2B CTSS RASGRP2 NOLC1 RRM1 DBF4 CIMAP1B CHAF1A ACSL1 LFNG FCGR2A RTN4 SRGN DHDDS HIPK3 SLC16A3 CYFIP2 AGL SERPINB1 ALAS1 GPR84 MSMO1 C17orf100 MYB EVI2B S100A9 EZR WARS1 TMEM87A TAGAP SLC3A2 PRTN3 CXCL2 SYNGR1 RAB27A ZFP36L2 RHOU GNS RPL12 ZNF395 ASPHD2 CAPN2 CHGB BTG2 CSTA ICAM3 AZU1 ALDH2 APP FNDC3B CCL26 GDF10 MPO RASSF5 STXBP5 RNASEH2C HNRNPAB SSRP1 CCL4L1 ELL2 EIF4EBP1 ETS2 RNASEH2A DHCR24 MYH10 CDA PLEK RPS3
Column: media-2.xlsx-Monocyte_Culture-Unnamed_6
Caption: gene expression profile as identified by the FindAllMarkers function in Seurat (Figure 2C and **Supp. Table 2**)

Genes (175): RRM1 EZH2 E2F7 STMN1 MTHFD1L DHCR24 LCN15 NDC80 MCM3 SYNE2 KLF1 RAD51 MCM4 FANCI SLC1A4 NCAPD2 SMC2 PCNA GREM1 GATA2 DHDDS BRCA1 FCER1A KIF20B RAD51AP1 MKI67 HMGB3 BARD1 HJURP UBE2S LMNB1 TCEA1 KIF22 KPNA2 CA1 CYTH1 CEP55 GMNN CENPX DEPDC1 H2AZ1 H1-4 CBLN2 KIF11 RHAG PHGDH PSAT1 HNRNPAB ERCC6L KIF20A CENPM SNRPB MCM6 CIT NUCLEOLIN INCENP ITGB3BP NUF2 CDT1 H1-5 H2AX CDKN2C TK1 DLGAP5 H1-3 POLR1F KIFC1 EIF4EBP1 CDKN3 TNFSF10 CRYBA4 TOP2A ATXN1 SMC4 BSG CCDC34 PRC1 MT-ND2 CENPF AURKB SHCBP1 CKAP2L RFC4 CKB CKAP2 HMMR KNL1 PKMYT1 PTTG1 NET1 HES1 PAPSS2 MT-ND4 MT-CYB CHAF1A NUCB2 ASPM NCAPG TMPO KIF14 ESCO2 AURKA MYH10 DIAPH3 KCNK17 APOBEC3H MT-CO3 FBXO5 GTSE1 CENPW CENPE NEK2 ZWINT CDC20 TYMS FOXM1 DNMT1 MCM10 PLK1 TUBA1B CENPU PRR11 ATAD2 DPP4 IL4R TUBB4B WDHD1 RAD21 CCNA2 ATP6V0A2 BRCA2 MIF CDCA3 LIG1 RDM1 GAS2L3 TFRC CDK1 BIRC5 IRX3 IQGAP2 SSRP1 RANBP1 TPX2 CDC45 ANLN KIF2C ARHGEF39 BUB1 RNASEH2A MCM7 MNS1 MSH6 RRM2 USP1 TCF15 CCNB2 CLSPN CCNB1 CDH12 SNX29 E2F8 MYBL2 POC1A CDCA8 TUBB ARHGAP11A CKAP5 KIF4A HMGB1 CDC6 SPAG5 ORC6 CDCA2 UBE2T
Column: media-2.xlsx-Monocyte_Culture-Unnamed_10
Caption: gene expression profile as identified by the FindAllMarkers function in Seurat (Figure 2C and **Supp. Table 2**)

Genes (293): MYLIP VAMP8 BCL2A1 MYO1E RPS18 SPI1 ALDH8A1 HLA-DQA1 AOAH CXCL16 CCR6 HID1 SHTN1 GAPT RPL3 SAMSN1 HIC1 PMEPA1 SLAMF1 KCNG1 VAV2 RASSF4 FAM178B SNN TUBA1A NUB1 SRGAP1 NFKBID PRDX5 RPL15 IGSF8 GNGT2 MOCOS TGM2 CCND1 CALHM6 DHRS9 RGS16 BHLHE40 PLXNB1 RAB11FIP4 GNAO1 ADAM19 SCML4 MYADM VASP TYMP CSTA MYO6 MYO1G AFDN SLCO4A1 EAF2 RTN2 SLC25A5 TAMALIN ENTPD1 CSRP2 FAM168A IZUMO4 TIFAB TCF7 FSCN1 CD1B RELT LIMD1 AGPAT4 RPS7 BTG1 VCAM1 IL4I1 FDFT1 SERPINB9 CORO1A RPS4X ARHGEF28 UGCG ST3GAL6 ZBTB38 MEIKIN IL7R CD200R1L MAP3K14 CST7 SUSD4 SSPN FGFBP2 TNFAIP8 PLBD1 FILIP1L PLCB2 UNC119 KRT7 CLEC6A NCKAP5 CD300LD IL23A TYROBP SMCO2 RPS4Y1 CRYBG1 OTOF P2RY13 RGS2 ASIC1 SERPING1 BAIAP2 NR4A3 ID3 GZMB PXDC1 LGALS1 IRF8 ITGB2 LAP3 GATD3 OLFM1 RBP4 FBXO2 RFTN1 IL36A CX3CR1 RNF112 LRTM3 RPL28 ARAP2 GCNT2 TPM2 MYL9 ALDH1A3 CD83 CD4 RUNX3 CHD5 MYOM1 LTB RPL10 NR4A2 NOXO1 GPR55 NRXN2 P2RY10 GCNT1 CTHRC1 IRF4 GPR65 ETV3 CCL1 ENPP2 IL2RA FNBP1L PGAM2 ZFP36L1 DNAI3 PYCARD PKIB PID1 ABAT LCP1 CEND1 CAPN8 SHH CEP350 MFSD6L PPM1J NCR3 RPS2 NFKBIA STXBP5 PDGFRB CTSH SLAMF8 TMEM120A AREG AZIN2 CARD9 RAB30 PLEK2 UCHL1 PAK1 P2RY6 CD1D FMNL2 SLC15A3 RPL12 FFAR4 CLNK CSF2RA CLDN1 FAM241A IL1R2 HK2 TRIB2 CD207 CST3 IL6ST NPPC IFNGR1 NR4A1 TMEM176A PIK3CD TOB1 CDH17 HPGDS ARTN TNNT2 CPVL C1orf162 CD86 PSTPIP1 IGF1 TCF4 PABPC5 FBXO44 MARCKS PLA2G6 PDLIM2 IL1RN RGS12 LAMC2 CD1C ITM2C TLR10 TAFA5 POMC PVRIG SEC61B GPR171 GFRA2 HCK ASB2 FGD2 IL16 CCDC6 ALOX5 DPYSL2 LRRK2 ODAD3 CHST2 PDE4B SGK1 MMP25 GPR68 IL22RA2 CCNG2 LSR DHRS11 GPR35 ABI3 CDH1 DDT SOX4 HSPB1 TP53I11 CD74 GPR183 VMO1 ZNF366 FCGBP EML4 TNNI2 CFP CD79A BICDL2 C1QC CDH2 ITGB7 HRH1 TMEM132C JAML MS4A4A CKLF TMEM176B BEX4 IGFBP7 AK5 IFI30 APOL2 RASSF8 TEKT5 RIN2 RPS27A SDC4 FCHSD2 CYP1B1 TBC1D4 PROC LAMP3 PTAFR NIBAN1 EPB41L2 WDFY4 HERPUD1
Column: media-2.xlsx-Monocyte_Culture-Unnamed_14
Caption: gene expression profile as identified by the FindAllMarkers function in Seurat (Figure 2C and **Supp. Table 2**)

Genes (155): PNPLA3 EPB41L1 NSD2 MFSD2B EVI2B MYH9 RAB33A SLC3A2 CXCR4 VDR GLRX MAT2A FDFT1 RCAN1 ACSL4 COLEC12 ST3GAL4 DBI TCF15 NCF4 SLC1A4 VWA1 RNASET2 ASAH1 TMEM154 TUT7 PAFAH2 DDIT4 TYROBP NT5M LAPTM5 PYGL MIF RTN4RL1 TNFSF10 GATD3 RPS4Y1 DHRS3 CTNNBL1 LYST DHCR24 GLA PLIN2 NEK6 PDLIM1 POLR1F CD63 SQSTM1 SAT2 TM7SF2 SLC45A3 FYB1 NRN1 FAM89A ALOX5AP NDRG2 CABCOCO1 RARRES1 ZNF267 DPP4 HERPUD1 RPS4Y2 EEF1A1 MID1IP1 CHAF1A RAB37 CTTNBP2 CYP51A1 EZH2 SMKR1 ITM2B SIGLEC6 FOXN2 LRRFIP2 HPS3 INSIG1 SNAP23 IQGAP2 MEF2C RFLNB GCLM PDCD4 HSPA5 SPI1 ATP6V0A2 IL1B THBS4 IGFLR1 DHRS7 IL2RA CALM1 ATP6V0A1 EPB41L2 GATA1 PPP1R15A AFDN SCARA3 IL33R NCOA4 TSPAN33 TMEM45A CDKN1C CKAP4 RPS27L BSG GMFG IFT57 GALNT3 HPGD LMNB1 SMPD1 BRCA1 SLC4A7 CRELD2 CD300A EREG TOP1 TTC3 NET1 IRF1 MMP9 OSM MED12L ZEB2 OAZ1 CORO1A DDIT3 GADD45A CCNG2 ALDOC ITGB1 MANF LIMD2 CTSS PLD3 SOS1 TFRC BST2 RDX GATA2 MPP7 PTPN11 STXBP5 FPR3 P2RX1 STX3 SUCNR1 NUDT4 EGR1 FNDC3B FCER1A HMGCR LXN NFE2L2 LTC4S
Column: media-2.xlsx-Monocyte_Culture-Unnamed_18
Caption: gene expression profile as identified by the FindAllMarkers function in Seurat (Figure 2C and **Supp. Table 2**)

Paper: PMC10081177 (part 1 of 4)
